Paper: PMC11152664
Gene lists read by software from the paper's tables and supplementary files (Rummagene). Names were converted to human gene symbols, whatever the organism studied; row order is not kept.

Column: main.nxml-Table_1-Formulation
Genes (7): F7 F9 ATP5PF F5 F8 F2 F3
